Paper: PMC6166974
Gene lists read by software from the paper's tables and supplementary files (Rummagene). Names were converted to human gene symbols, whatever the organism studied; row order is not kept.

Column: pbio.2006337.s001.xlsx-Figure_1D-Upper_right_Percentage_of_genes_associated_with_THE1B
Caption: GSE43520 (mouse placenta), and GSE30611 (other human tissues). Numerical data can be found in **S1 Data**  Numerical data and statistical analysis for Figs 1D, 2B, 2C, 2D, 2G, 2H, 2I, 3C and 3E and for S2A, S2B, S2C, S3A, S3B and S5 in separate sheets.(XLSX)  Click here for additional data file
Genes (14): ADAM12, ADM, CGA, CRH, FBLN1, FBN2, HAPLN1, NOG, PGF, TMEM40, TREML2, TRPC6, TUSC3, ZFAT
